Gene lists read by software from the paper's tables and supplementary files (Rummagene). Names were converted to human gene symbols, whatever the organism studied; row order is not kept.

Genes (20): AOX1, APOE, CCL5, CCS, CYBB, DHCR24, FOXM1, GPX2, HMOX1, KRT1, NCF2, NOX5, PRDX1, PTGS1, RNF7, SCARA3, SELENOP, SOD3, TXN, TXNRD1
Column: ijo-44-05-1529.nxml--Gene_symbol
Caption: that MCF-7:2A cells exhibit 6.19-fold higher glutathione peroxidase 2 gene (GPX2) over MCF-7:5C cells (**Table II**)  Top 10 overexpressed and underexpressed oxidative stress-related genes in MCF-7:2A versus MCF-7:5CGPX2KRT1HMOX1TXNRD1PRDX1DHCR24AOX1FOXM1TXNPTGS1CCSRNF7NCF2NOX5SCARA3SOD3CYBBSEPP1APOECCL5

Paper: PMC4144033
